Paper: PMC11871282 (part 11 of 14)
Source: Rummagene, which extracts columns of genes from supplementary tables. Genes are given as human symbols even where the study used another organism, and not in the table's order.

Column: 12672_2025_1989_MOESM2_ESM.xlsx-Upregulated_RNAseq-GSE136630
Genes (1492): ZNF121, PCSK1, CDC7, C4BPB, BRIP1, ATAD3B, ANKRD36C, ESM1, MGME1, LFNG, PLEKHG7, PIBF1, ITK, NEIL3, TWNK, HOXB9, KLHL17, NUP85, ZWINT, PLA2G7, PERP, PKHD1, MST1, MIF, CAMKMT, WNT2, GIMAP2, PKMYT1, LY6G6C, F12, RHEBL1, MEX3A, RAET1L, CYP2S1, TXLNG, SKAP1, TAS2R46, SLC7A11, E2F7, MCTS1, PRR11, MSX2, L1TD1, ZNF92, NFKBID, SHROOM4, SPIN4, MOCOS, KPNA2, OR4F16, PALD1, TACC3, POU5F1B, ZNF83, TIMP1, OLR1, CDK5RAP1, ZNF724, XPOT, H2AC16, RCC1, GRHL1, RUBCNL, H3C11, RTKN, ADCY10, SLC9B1, MMS22L, BMP7, DDX31, FUT1, CYP27B1, FIRRM, H2BC6, NCAPH, TIMELESS, TSPEAR, RIN1, TMEM41A, RPL39, OLFM4, SMC2, ADGRG1, SLC38A5, RAD51AP1, RAB15, RELL2, LYPD6, HOXB8, ETV4, PMFBP1, CD83, LRRC8E, RINL, FANCD2, RASAL1, PIWIL1, POTEI, BHLHA15, TNS4, CARD11, KCNRG, TMEM97, ZNF66, GTSE1, SKA1, FANCA, BICDL1, EPHA1, ZNRF3, CLDN20, VAV3, NCAPD2, CYP3A7, PSAT1, ZNF33B, NFXL1, NEMP1, ACP5, CEP152, GOLGA6L22, KNL1, TP73, PAX9, ZNF761, POLQ, CEP43, OCA2, H3C2, RAD54B, SGO2, FANCG, FAM111A, HAGHL, KIF23, RASGEF1A, CRIPTO3, THOC3, MOCS3, DUOXA1, UGGT2, ATXN7L2, CDCA8, CABLES2, SNRPF, VWA2, SORD, IL4I1, H4C4, CD80, CST1, BMAL2, PAFAH1B3, HOXB6, ERO1A, ADAMTS14, BNIP5, FBN2, LYPD3, QPRT, GOLT1A, IL1A, SH2D1A, COXFA4L2, LAMP3, MKI67, ORC6, ZNF816-ZNF321P, H3C13, ZDHHC9, GPALPP1, SAXO5, HEATR1, ARHGEF19, RBBP8NL, CELSR3, CYP4F3, CGREF1, NEBL, CIT, RAD18, NTHL1, FCHSD1, SRPK1, SPATA13, ZWILCH, H4C13, TEDC2, CBLIF, CENPN, FBXO41, CST2, PDX1, MCMDC2, UTP25, LCORL, CARHSP1, TMEM68, HLA-DQB2, MICB, GPR160, GP6, PMEPA1, KNTC1, PAXBP1, TFAP4, FIBCD1, SPTBN2, GCNT7, ICOS, GRIN2D, LCK, TTF2, PABIR2, ATG9B, TBC1D32, TCN1, GEN1, RAN, CLDN1, OTUD6B, C5orf34, SERPIND1, NUP37, ZNF630, ZNF697, RACGAP1, NUF2, ANKRD10, FSBP, IER5L, CCNA2, CLCN5, NELFCD, MYC, IFT56, RPS21, ANKEF1, SNRPD2, EDAR, ATP11A, KIF11, AJUBA, CDK1, HNF1A, TNFSF11, TOP1MT, H2BC17, ODF2L, ULBP2, NABP1, ZNG1F, ASGR1, PTTG1, ARHGAP11A, TGDS, BRCA1, ACSL6, CXCL2, ARHGAP39, CYP2D7, SPATA33, TGIF1, SLC52A2, VASH2, DPEP1, NLE1, LYAR, HSPD1, TAS2R19, DSG4, OTUB2, CD2, PLEKHS1, PSMB9, H3C15, ROBO2, LHB, PLK1, ZGRF1, BACE2, HSP90B1, MMP7, TMEM63A, INTS7, WDR12, CHEK1, AREG, H2BC18, DNAH12, KIF15, SLC39A10, UHRF1, SH3TC2, NOD2, CLIC3, GPSM2, ARFGAP1, FOXJ1, TFAP2A, ANGPTL3, CENPE, SP5, STK31, DTD1, DEF6, MET, KIF24, L3MBTL1, COL7A1, HASPIN, LYPD5, C4BPA, SLC6A4, TMEM107, SEC14L2, CD44, H4C11, RUMY4, SAPCD2, CARMIL3, OFD1, SPRR2B, H2BC26, SDS, MAGOHB, PLCXD2, NUP58, TMEM26, GTF3A, LY6G6F-LY6G6D, HM13, CPNE7, HSD17B7, SLC6A6, NEK3, RTKN2, PCLAF, MEGF11, POC1B, H3C7, PMAIP1, PROSER1, STT3B, H2AC25, CCNO, RHBDF2, TRPV4, ZNG1C, CFAP157, ACTR5, GINS2, RRP1, PROX1, H2AC14, GLDC, EBPL, LEF1, DDX21, PUM3, CENPK, EFHC1, HSPE1, FOXM1, MCM8, MTFR2, FAM111B, HMGB3, CDCA5, PASK, DCDC2, BMP4, ZNF431, BRIX1, PNLDC1, POP1, ADGRG5, CERS6, CSE1L, CHAF1B, TOPBP1, RAB5IF, SHLD1, CDC25C, WDR97, QTGAL, MAD2L1, ARHGAP11A-SCG5, H4C2, TMPRSS3, MCM10, PARPBP, SH2D4A, FIGNL1, SH2D2A, CXCL16, CPAP, BUB1B-PAK6, USP17L4, HMMR, PHOSPHO2, CAPN12, RAB3IP, KCNQ1, TNFRSF4, KIF4A, NPM1, SH3YL1, CENPA, SUV39H2, APOC2, FABP6, FZD10, LY6G6D, AEN, KCNJ13, SAT1, CCNF, MPZL3, GPRC5D, CADPS, MPLKIP, FKBP4, FOXQ1, TAF1A, POC1A, GABRR2, DNAH14, PDRG1, NKRF, SPINK1, FAM110A, DDX39A, CXCR4, PADI1, MND1, TNIP3, SCML4, NLRP14, TSEN54, ATF7IP2, ANKRD49, H2AC12, CDK12, CASP2, HMGA1, CRIPTO, H2AC4, ZNF530, BATF, MZT1, TPX2, SYK, ATP7B, ZNF74, NECTIN4, CBX3, SLC5A6, UFM1, CDC6, KLK11, MNMIP1, ARGLU1, NCOA7, SLC1A7, INHBA, H4C16, HELB, WDR43, CDC20, TNFRSF18, PODXL2, SRMS, GNPDA1, WDHD1, CACNA1D, SPC24, GLYATL1, TTYH3, IQANK1, MRTO4, XKR6, WDR3, CXCL11, HTR1D, LMTK3, S100A11, POLD1, ZMYND15, SASS6, NXT2, GJB3, DDIAS, ENC1, WDFY2, ALKBH2, PIM2, RSPH1, TROAP, ZNF117, SNRNP48, TRAIP, KRT7, PCNX2, CD3D, CHD7, SLC25A15, IRX2, FBXO5, CD19, BTAF1, PTK7, SPIN3, DSG3, CDC25B, NUP43, MCM7, FOXD4L4, TREM2, BCAN, R3HDML, CBX8, TRIM2, COL9A3, LZTS3, NOC4L, TMEM79, ACTR3B, PCNA, PABPC1L, H3C10, CHTF18, CGAS, H2AC21, ZNF107, FANCI, LRRC36, NETO2, NSMF, SPATA6L, SINHCAF, PHLDA1, SOX4, TMPO, PCID2, FRMD5, OMG, HJURP, SPOCD1, SLAMF6, SNRPE, LUC7L3, STAMBPL1, BLM, ZNF26, MCM5, DNAH2, LIME1, H2AC18, CDH3, SEMA4A, KIF18B, ATP6V1C2, CTSH, CCDC122, ARHGEF28, MYB, ACTL6A, MRPS23, SLC6A20, ZNF273, LARGE2, NFKBIE, PMS1, ATR, H3C14, FXYD5, TMEM265, EML6, SLC5A1, METTL1, MUC16, ORC1, YEATS4, ZSWIM3, ITGA2, AMPD2, SNTB1, UCHL3, CA9, CHMP4C, GRHL3, SPRR2A, ASPHD1, PSRC1, NME1-NME2, PPIF, KIF18A, ALOX15B, CYP4X1, SLAMF8, H2AC8, LCN2, TAS2R30, IL20RB, TEC, GRAMD1A, CLK1, HKDC1, RNFT2, C2, RLIG1, ATAD5, SHMT2, NUFIP1, TAF1D, HS6ST2, LIG1, EMB, PIGU, KCNAB2, SRD5A1, RAB40AL, H1-5, ZC3H12D, CCDC138, GJB4, ODF2, IFRD1, DDX27, REG3A, TIGD1, ADAMTS6, TSGA10, ADGRF4, SYTL1, MINAR1, WDR5B, BUB1, SPC25, H3C3, USP6NL, RBM39, MELK, TRIM29, CIITA, PPA1, CCDC34, TG, ACTR3C, H3C1, CCT2, DUS4L, POLR3G, CSTB, DCLRE1C, GRAPL, CFB, CENPI, RASGRP1, PAN3, SRPX2, ZNF600, LMNB1, DPM1, ZNF765, SLFN12L, FOXP3, CENPU, RAE1, MNX1, SAMD10, SALL4, ENOPH1, LILRB4, GSDMA, SLC2A9, RUMY2, RRM2, PLCXD1, CCN4, LSM8, TAS2R3, DNAAF3, ARSL, MAT1A, TRPM2, MARCKSL1, GPCPD1, STMN1, DHRS13, ZNF185, UTP14A, IQGAP3, RAG1, C6orf141, KLHL6, TRMT11, PAH, AURKB, KRT80, ZNF511, PPM1H, H3C4, ERCC6L, ECT2, KIF12, ATAD3A, ANKRD36B, ZNF888, MARS2, TOP2A, ESCO2, NOP58, CCNB1, GGH, DNAH17, PITX1, RAD9B, EZH2, MCCC2, CENPF, NUDCD1, HROB, BBC3, FANCD2OS, H4C9, ORM2, NBPF4, RNF43, FCHO1, TAS2R31, NCAPG2, MFSD12, MSH2, CKS2, GBP5, GNG4, HYAL3, CARMIL2, ETS2, RPL22L1, TMEM198, CBX2, NUSAP1, ZAP70, C5orf63, ZMYND19, WDR75, SLC17A9, POTEE, H3C12, NKD2, TDP1, AXIN2, RPL36A, YDJC, FUT4, ABCA13, LIF, IL1RN, LRP11, CHCHD7, ZNF525, SMC4, BLNK, H2BC14, SEC16B, HELLS, UTP20, SP140, KIF2C, TARBP1, WBP2NL, CXCR6, NIT2, CXCL10, POLR1B, CDKN3, MMP11, NEK2, DLX3, MEI1, SPP1, SLC12A2, TRMT1, CLDN2, TGIF2-RAB5IF, IGFBP2, MYO1B, RAC2, MLEC, GGCT, PARP15, KIF26B, BID, PLA2G3, NME1, DHX34, H2BC9, TIGAR, HILPDA, FAAH2, CCNI2, PAICS, CEMIP, ZNF251, TIA1, H4C3, ZNG1E, CCDC15, ZNF473, DUSP2, CCL4L2, ERV3-1-ZNF117, ANLN, DTL, EIF4EBP1, PAQR4, MACC1, PPIH, H2BC11, ZNF670, CDCA3, CEP55, MSL3B, CREBZF, CKAP2L, PLAUR, REEP6, TUBA3D, H2BC10, LRGUK, GPR22, TRAF5, PPAT, CDCA2, PTPRO, ST6GAL1, MLLT3, SCML1, ZNF572, DSC3, RAET1G, PNPLA1, TRAP1, DKC1, CHDH, ZNF736, EVA1A, GPC2, MC1R, RTEL1, LIPM, MMP3, SLC13A3, MYBL2, SLC4A8, DBF4, ZNF581, EREG, GRIN2B, H2BC12L, MTHFD1L, H2BC8, TMPRSS13, PMCH, C15orf62, PSMG1, ASB9, RFC5, TEX30, PMM2, H2BC5, TIGD2, CD46, PRKCG, MAPK15, SP6, MYRFL, ZP3, UBE3D, POLA1, CKS1B, SAMD12, CARD9, C4orf46, GABRP, SLC25A27, TTC32, TMEM154, SLCO4A1, ADAM8, DCAF13, UBASH3A, RFC3, BCL2L12, H2BC15, DTNB, CIBAR1, FANCB, GOLGA6L24, ANKZF1, KAT2A, EXOSC5, NEK5, H2BC3, HSPE1-MOB4, KLK10, CYP3A7-CYP3A51P, IL20RA, KIFC1, SHCBP1, CITED1, PBX4, INPP5D, ONECUT2, CPNE1, RECQL4, TAS2R43, WDR36, MCM4, H2BC7, USPL1, TLCD1, KIAA2012, KLHL35, EXO1, COL11A1, RPL36A-HNRNPH2, CORIN, IL24, DPH6, RPN2, TTLL4, TNFRSF10B, UBE2T, HLA-DRA, KLK6, KLK12, GK3, KCNN4, CCDC183, DSN1, OVGP1, CENPW, RASSF10, MSH5, CBFB, PIMREG, CCL24, H1-3, MROH6, DPH2, CEP83, H2AC11, DAPP1, UBD, BORA, KLK4, PFKFB4, ARAP2, PAK1IP1, H2AC13, GALNT6, PHF6, LBX2, TONSL, GPR171, GNA15, ZC3HAV1L, SLC11A2, H2AC15, ZNF841, ETV7, GNAT2, SYNE4, CFAP45, GZMB, FAM221A, GPR157, CHEK2, LRRC69, RNASEH2A, ESPL1, H2AC17, MYCN, SLC6A14, PCCA, MMP12, IL17RB, JADE3, AFMID, CRLS1, MYEOV, QTRT2, PRB3, STIL, PRMT3, PYCR1, CENPH, CARD14, CHML, CFAP20DC, ARHGAP11B, FKBP11, GAPDHS, PPP1R13L, PACC1, PLK4, ATAD3C, CSF2, FOLH1, DNMT3B, SLC28A3, EPSTI1, KIF21B, GLS, KIF4B, PUS7, ANKRD36, ITGA6, PDZK1IP1, COL10A1, CLSPN, H4C8, LOC102724334, SIGLEC10, PLEKHN1, WDR76, KRT23, CLHC1, NQO1, CBX4, EPHX4, GAD1, RFC4, TTI1, NUDT1, GRB7, BRCA2, PLAU, ANKRD37, GTF2F2, PLAGL2, LTB, ADAT2, ZNF267, TARBP2, CHI3L2, INCENP, HMGB2, PIF1, ZNF485, KATNB1, TMED3, CD274, TACSTD2, CLEC2D, CD82, ICA1, IL7R, DNAH6, ZBTB12, SOX9, FBXO16, TMEM92, NOP2, SLC22A15, IKZF3, ERP27, ULBP3, ZNF19, IL36R, SEC23B, RIPK2, KIAA1549, CD5, NT5DC4, NKD1, KIF20B, GDF15, CD6, EEF1E1, OIP5, ARL11, TNFRSF10A, DNAAF11, ALDOB, KNSTRN, PLEKHA8, MTBP, PKLR, CSMD2, DDX11, CD70, TRIP13, H2AX, TOMM34, C2orf15, ENO1, CFAP263, REN, MRGBP, ZC3H8, HLA-DMB, MCM6, SYT7, ZNF28, RAD54L, HORMAD1, KRTCAP3, FERMT1, TNFRSF9, TICRR, SNRPA1, SNRPG, LRP2BP, CTLA4, PLCB4, NUP210, RUMY1, DIAPH3, ARFGEF3, EFNA3, FAM3B, SEMA7A, DACH1, ITPA, CSKMT, H4C15, TIMM8A, RPS18, CFAP251, RHPN1, RPIA, UMODL1, NUP107, TESC, H4C12, SLC7A1, FGD3, CDCA7, ASCL2, CRYZL2P-SEC16B, TAS2R50, DLGAP5, CCDC78, TXK, CYP24A1, HSPH1, ZNF765-ZNF761, C16orf46, H2AC19, CMTM8, LMNB2, TAS2R20, OSBPL3, ERBB3, AMPD3, CEL, FBXW9, REG1A, IRAK2, B3GALT2, TESMIN, WNT5A, GINS1, CMSS1, PTGES, TMEM132A, IL2RA, HES6, OXGR1, NLRC3, CCDC150, POLR1D, GTF2IRD1, CCL20, IKBKE, DUOX1, ABCA12, RPS7, PRSS48, XKRX, UTP15, MELTF, LIN9, HAUS5, E2F3, LRP8, DUOXA2, SHH, NECTIN1, NUP35, PGGHG, PLEKHG4, HENMT1, RGS14, ZFP69B, VWDE, FBL, NMU, ARHGEF38, USP17L18, AMBP, ECM1, ANXA9, NBPF6, LCT, SPNS3, AMMECR1, H2AC6, ZNF215, PRR19, GGACT, SIGLEC7, CATSPER1, ADRA2C, CAD, WDR54, SLC7A5, CHCHD6, SEL1L3, CCDC88B, KYNU, LRP4, SPDL1, CLEC4A, NUDT5, RFXAP, CYB5R2, GALK1, RBL1, NR0B2, NXT1, DUOX2, TP53RK, KCNH8, MANEAL, ANKRD18B, FOLR1, DDX55, SPTBN5, DNASE1L2, SUSD3, SPRR2D, ZSWIM4, ZNF749, ZSCAN16, KIF20A, SMOX, LAMC2, RAB36, APOC1, GOLGA6L25, CXorf38, SLC25A14, RUNX2, ZNF195, KRT6B, BLOC1S3, SGO1, KCNV2, GPR18, ZC3H12A, IMPDH1, PPM1N, H2AC7, MREG, PRDX4, EVPL, TNFRSF12A, DTYMK, CYP39A1, LSM7, CIMIP2C, PARD6B, TNNI3, IFITM1, PRC1, RPS19, GAS2L3, HELZ2, DTX2, CXCL8, SPAG4, BCL11B, AHCY, PRSS1, IER3, TRIM59, PRKDC, MMP9, VEGFA, TDRD5, NALF2, PBK, CTSV, CDK2, BUB1B, TBC1D30, WIF1, MATCAP2, ELOVL7, CELSR1, EPHB3, RFWD3, MSLN, EBLN2, GPR143, IRAK1, MCM2, MMP10, CDT1, NBEAL2, OAS3, EPHB2, DNA2, PRR7, NFE2L3, DNASE1, KHDC4, GK, H4C14, WDR4, URB2, CCL3, RPGRIP1L, UTP18, PFDN4, TNFRSF6B, LRRC15, GNL3, NCAPG, SNRPB, IQCH, TMEM191B, GVQW3, C2CD4A, TGIF2, VSNL1, EIF2S2, PRIM1, GCNA, TBXAS1, E2F1, ZNF296, TGFBI, RNF114, H3C8, CPOX, SPNS2, CCNB2, PI4K2B, ITGB8, MYRIP, SKP2, PUS1, SPAG17, ATIC, CD74, SYCP2, FBXL6, FGFR4, NAA25, TRIB3, RNF227, DEPDC1, CDK4, POLG2, SPAG5, SLC27A5, CDC45, DUSP18, MANF, ARID3A, PPFIA3, SSC4D, KCNE3, PCMTD2, AP1S3, RNF32, ENTPD6, RUMY3, CIP2A, STRA6, SULT2B1, TK1, H2BC12, SLC4A11, CXCL3, EEF1AKMT4, FZD3, KIF14, LIPG, SH3TC1, S100P, RPA4, FAM24B, LGR6, NOPCHAP1, AP1S1, ZNF721, FBXW10B, ZNF695, FOXD4L5, DSCC1, CCNE1, ASPM, GPR52, XRCC4, KLHL32, HACD3, MAK, FAM227A, CMTM1, NIFK, SLC22A11, H2BC4, LGR5, SLC30A2, H2BC13, ATAD2, SERPINB5, TDRD6, PODNL1, BIRC5, RANBP1, SND1, IQCB1, HMGA2, OGT, UBE2S, ZNF443, ZNF593, TTK, NDC80, COL9A2, ABCC2, NAALADL2, TUFT1, HGH1, HLA-DOB, ENGASE, QSOX2, CYFIP2, TDO2, ZNF138, CKAP2, CXCL1, SKA3, SHOC1, KRT17, ZBP1, CEP72, NR6A1, CSF2RA, CYP2B6, UNC5CL, SSR4, UBE2C, XRCC2, NUP62CL, MTHFD2, RNF113B, TCF7, AURKA, AIM2, LOC105374298, SNX20, BOP1, PUS7L, HEPHL1, TFR2, DBNDD1, STC2, WDR77, NDC1, GFUS, GINS4, GLCE, VSIG1, E2F5, ZNF486, MMP1, DEPDC1B, CENPQ, TMTC4, NKTR, GLS2, PTPN22

Column: 12672_2025_1989_MOESM2_ESM.xlsx-Upregulated_RNAseq-GSE100243
Genes (2105): CDC50B, CIMIP1, TTLL7, SCN11A, MMP27, C6orf47, TCF21, CCDC152, SCGB2B2, PDE3A, USP17L2, PCDHB13, OSGEPL1, KRTAP5-8, FOXD3, OR2M4, LRRC7, TMPRSS2, RNF148, PCDHB3, STAR, FAAP20, CDH17, CAPZA3, PCP4L1, TMEM232, CHL1, SCUBE2, BCO1, ST3GAL4, OR4F3, MRGPRF, DENND6B, PALLD, TMEM238L, COQ5, OR5P3, SDHAF1, ZBTB7C, OR10A2, AKR1C3, AMPD1, SPAAR, OR4K2, ENTPD8, TAAR9, PSPN, MYO7B, SPATA22, ETHE1, TMEM229A, OR9Q2, CTAGE1, CA12, PLAAT2, OR4C15, HRCT1, B3GNT6, SOX1, OR5K4, RRAGD, TMEM81, OR51G2, OR11H12, TRPA1, NDN, CELF3, ZNF383, ZNF705A, NRXN1, OR2D3, NPIPA1, TRIM3, KRTAP12-2, SHISAL1, OR4D11, IFNA17, CCDC71L, MRGPRX4, BEST3, MATN2, MROH7, WDR38, HPGDS, OR7A5, OR2L3, TMEM59L, MPPE1, KLB, MT1M, EPB41L4A, OR52I2, TLR3, MTCP1, PRPH, CWH43, PNCK, BRDT, DTNA, SMIM31, OR3A3, MYOM1, MPV17L, OR4Q3, MFSD6L, OR5M1, ZNF860, FXYD4, CTRB2, B4GALNT1, ZPR1, OR2G6, LRRC1, GNA11, KRTAP12-1, THNSL2, CES2, ACKR2, NUP210L, TSPAN1, APBB1IP, OR5D18, ZNF80, SLC16A11, CTAGE4, TAS2R38, C10orf62, MAK, ZNF605, TSHZ3, SLC6A16, PCSK5, MYH4, CD1D, KRT6C, IFT70A, FAM228B, OR52W1, NANOGP8, OR6B2, MOB2, CUZD1, OR56B1, OR6C65, KRTAP10-10, C17orf100, OR10W1, ASCL4, PTCHD1, RND2, TAS2R1, LOC100533997, CCDC68, CIMIP2B, ACCS, KLRC1, COXFA4L3, OR4M2, OR2A1, SLC16A12, SPINK5, CHGA, GCNT3, KIF4B, DNAJB7, SUMO4, KCNMA1, SLCO4C1, KRTAP4-2, CLDN24, NEU4, GOLGA6D, CCDC89, KLHDC7A, OR5H15, H2AJ, OR52K1, MOB3B, PRR23A, OR10S1, DISP2, ZNF772, PDZRN4, FHIP1A, LPCAT4, RAD51D, NSG1, GUCA2A, PPARGC1A, OR52H1, LDHD, GUCA1B, EPM2AIP1, PPP3R2, LHFPL4, OR2T12, SPZ1, RIBC1, POU3F4, TMCC3, MYO3A, CASQ2, SMIM10, BMPR1A, OR2B3, ADGB, RNF222, SLC2A5, STOX2, TRPV1, KRTAP20-3, CMBL, OR51A2, BHLHE22, SERINC2, TNFRSF17, YIPF4, EPM2A, IQUB, TDP2, ZNF717, KCTD9, PGAP4, OR5I1, OR51Q1, CCDC163, OR8K1, CCBE1, OR1E2, KCNA5, KRTAP4-9, OR52E8, RIMBP3, OR11H4, CTAGE9, SCIN, CDK5R2, USP17L22, CD163L1, VSIG2, PTN, OR2D2, OR1I1, PCK1, USP17L7, TBC1D15, C19orf73, PARM1, PKIB, PRSS12, MT1F, OR5AS1, OR2M5, OR10G9, ATP8B1, USP17L11, NEUROG1, SLC30A10, IL5, IQGAP2, PCDHB5, OR5L2, PURA, OR2A7, PGM3, SLC10A5, MRGPRD, CALML5, KLHL14, CAPN5, LOC102723532, ACOT6, PABPC1L2A, CCDC87, SLC35D1, LRRC75A, SEMA3E, CAV1, OR4C11, KRTAP19-4, LGALS4, IFNA4, DAW1, TRIM54, VN1R1, SPEG, TRIM9, OR6C68, POU3F2, SLC9A3, CASP7, TUSC1, OR9G4, H3-4, HHLA2, OR2T2, KRT33A, RAB6D, OR1L8, OR2G2, TRIM16, OR10P1, OR6N1, FOXF2, GPR151, KRTAP5-10, IFNA7, RPA4, MBOAT1, KTI12, OLIG1, H4C7, KRTAP26-1, OR4X2, EXPH5, GALP, NPIPB15, OR13C2, H3C13, PCDHB12, IRS4, NOTCH4, ACTG2, RAVER2, KCNF1, TRPM4, ZNRF4, SNX32, TNXB, GRIK2, ZNF234, MAGEA2B, KRTAP19-2, SULT1B1, ZNF534, HEPACAM2, OR13H1, ZNF730, DEFB1, LRRC31, CDK20, H1-6, SAXO1, SDCBP2, TPD52L3, OR4B1, GAST, SEBOX, LRRC4, LCOR, UGT1A10, OR4F16, OR2AT4, KRTAP9-3, C2orf76, TAS2R39, OR1J1, OR1K1, CNTN3, OR9A4, ST6GALNAC6, PLAC8, KRT39, SAXO6, CPNE4, B3GALT5, OR52B4, MGAT3, OR51B4, OR10K2, ADGRE1, MIER3, ADRA2B, HR, GSTM5, CDC42EP2, RPS6KA6, UTS2R, TGM7, GK2, OR51I1, CENPT, OR4E2, KRTAP16-1, CAPN9, IFNL3, KRTAP19-6, KRTAP6-2, OR6C75, SOX15, IFNA14, GPR52, OR5K3, OR51T1, ZNF20, HSPB9, NTN5, AMER2, C19orf18, SLC17A7, TAS2R14, FOXD4L6, MEX3B, SLC44A4, PCDHB16, OR56B4, PCDHA4, OR6V1, GPR15, KLF4, MKRN3, GOT1, BTNL3, SLC5A2, STH, ATXN3L, OR4X1, SCN2B, IFNL2, PBLD, MMP13, PPP1R14D, CELF5, TRPM6, SLC39A5, SPATA31C2, RAPGEFL1, KRTAP5-6, OR10H3, TLCD2, ACTN3, OR2A2, KRTAP25-1, CDH19, OR1L4, OR1L3, C1QTNF5, MT1G, C9orf43, ACTRT1, CA1, TKTL2, NAALAD2, OR5H6, KCNH1, KRTAP4-1, UGT2B15, CPA6, OR8D1, CDH16, GLB1L, LRRC34, GOLGA6L1, OR5M8, PDHA2, PRKAA2, C8orf34, RBKS, PTTG2, OR8A1, REP15, HES2, OR6B3, LY6G6F, AKAP6, HBG1, OR2T8, PTPN5, CLCA1, PABPC1L2B, KRTAP27-1, TM6SF2, LRRC73, SYNM, IL36RN, OR4A15, OR7G1, SMIM32, RPEL1, TDG, SETSIP, KRTAP9-8, OR1S2, CD59, OR1J2, PLIN5, IL26, GUCA2B, FHOD3, CCDC184, NICN1, LILRB5, TEX44, KLHDC7B, EIF5AL1, OR51G1, OR1J4, IQCF1, BCAS1, KLK5, OR4K15, PPIAL4G, CEACAM7, CPAMD8, PCDH8, PRH1-TAS2R14, SOX2, EPN3, ADGRF3, PIGZ, RNF152, SLC17A4, SMIM5, OR4N4C, BMP3, SLC34A3, DDI1, MYOCD, KRTAP4-8, GPR32, OMP, OR1C1, LRRC30, OR13C8, ZNF98, SH3GLB1, FOXD4, PRM1, MC4R, FIMP1, OR6C4, OR13J1, HSD11B2, OR5AK2, TAS2R42, OR3A1, COL4A5, KRTAP9-1, TMEM45B, RAB4A, OR6B1, PAPOLB, KRTAP2-1, OR8H2, OR8H1, OR6M1, CLMN, IL23R, SLITRK6, TUBAL3, PRR19, OR1N1, NSUN7, OR4N5, SLC2A4, OR10G2, ABCG2, NAAA, OSR1, NHLRC1, PPP4R3C, VPREB1, KRT10, KRTAP3-2, SLC23A1, CXorf49B, HSD17B1, OR12D3, KRTAP12-3, CEP70, GPR148, OR1E1, SLC38A3, OR56A3, SCUBE1, TAS2R19, OR3A2, SMPDL3B, OR1G1, FBXW12, PCDHB2, BEST4, ZNF454, ME2, HPX, RILP, OR6C6, SLC35G3, CHAD, KCNK3, ANXA2R, C22orf39, PEX39, SLC22A4, PHYH, SELENOP, TTLL6, TMIGD1, ZNF662, SCN9A, SNX24, PHC1, LRRC19, LGALS9B, KRT25, C8orf48, OR4K5, AFG3L2, CAMK2D, CCL13, OR4P4, SCARA5, OR2W3, OR1L1, STRC, GOLGA6L26, VCL, ETFBKMT, TTBK1, LGALS3, NXPE4, LRRC66, GALNT8, OR10AG1, ST6GALNAC1, TAS2R4, OR6C70, TPSD1, NCAM2, OR4C16, DRD1, ISX, UBL4B, CENPVL2, KRTAP3-1, KRTAP4-5, F2, ACAA2, NPPA, BNIPL, OR2B11, PRKAG3, LCE1F, AGR3, UGT2A3, SFT2D3, OR51A7, SCP2D1, OR8B12, MUSK, ANP32D, NANOS1, TMEM200C, C5orf52, TDRD9, IFNA8, KRT28, TEX101, OR4D2, GABRB3, DSE, B4GALNT2, OC90, MAGEA9B, SLC17A1, DPF3, LRRC10B, AHCYL2, SUCLG2, ZNF630, DGKI, DCAF12L2, OR4C6, PKHD1, C6orf136, LRRN4CL, ASB5, VN1R5, KRTAP22-2, TRIL, EPHA10, GATA1, SYTL2, ZNF585B, OR1L6, MAP1LC3C, KRTAP4-12, RALGAPA1, OR2T1, NDUFAF1, C8orf88, FOXL1, OR10A7, MSGN1, ITLN2, ILDR1, OR52K2, ABCB1, B4GALNT3, CA2, PLCD1, FZD2, OR5B21, HOXD10, KDM4E, FAM43A, ZNHIT2, EPOR, KRTAP4-4, MAMDC2, PTGDR2, HSD3B1, TSPYL5, OR51B6, ADRB1, GOLGA6L6, NPIPA8, HSD17B2, OR6N2, PYDC2, FBXL14, ABCG8, OR4F17, LUZP2, MAST1, ZNF415, ZNF273, SLC9A1, TAF1L, HOXD3, H2BC1, FOXC1, KRTAP12-4, OR8U3, ICAM5, EFNA5, SLC26A2, BLOC1S4, OR52L1, MC5R, FCGBP, INCA1, FABP1, ARHGAP42, ITGA8, KRTAP7-1, BPIFB3, NPTX1, TSPY1, OR51V1, H2AC1, KIF5A, OXCT2, DES, FSCB, SLC25A52, TAS2R3, FGFBP1, PCDHB15, CPEB1, PYGM, KRTAP2-3, ADAM33, GAL3ST2, UGDH, AKR1B10, CA4, TMEM236, PCDH9, KRTAP5-9, OR4D1, CPM, C20orf204, GARIN4, PPARGC1B, PCDHB10, MARK1, SOX14, EPHX2, NWD1, LRRC74B, EID2, ABHD3, OR10V1, OR5T3, GTSF1L, OR8J3, SMAD9, TAS1R3, OR51F2, AMN, OR5F1, TSPYL6, P2RY1, CES3, NPIPA2, GLP2R, C1QA, IGSF9, OR11L1, KRTAP15-1, CCL15, PDIA2, CYP2B6, FAM170A, OR2T11, OR5T1, OR2T5, GCSAML, TAS2R9, ZNF492, OR1A1, OR6P1, HSPB3, OR14C36, KRTAP13-1, KBTBD13, CHP2, P2RX6, C6orf141, OR2F1, ADH1C, SLC25A2, CLCA4, CRIPTO3, FERD3L, OR1D2, GPA33, KBTBD12, OR56A5, B3GALT4, FOXE1, GIPC2, MAOA, NPIPA7, OR4S1, ARL14, FAIM2, AWAT1, OR2J3, OR5AU1, RXFP3, TSPAN7, THRB, TPH1, SORBS1, PRR18, SIGLEC16, INSM2, PIGR, PKDREJ, REV1, TMEM203, FMO5, FABP2, OR51M1, AQP10, OR10X1, NPR2, PRR23B, OR13C3, TAS2R8, EDN3, SEC14L4, OR13F1, TAS2R46, OR7C2, ETFRF1, RNASE12, HASPIN, OLIG3, GPR6, OR10T2, SLC36A1, FFAR2, PLEKHG6, MAB21L1, GNAT1, DNAI4, OR52J3, MYH7B, FOXD4L3, LPCAT3, PID1, ZNF334, FOXG1, TNNC1, TGIF2LY, AMY1B, CHP1, NPBWR1, HBG2, GJD3, GNAO1, SLC22A13, SLC6A7, CYP2C9, CAMK2N1, OR6X1, ABCB9, FOXB2, KRTAP5-2, ICAM4, LOC101929601, RGS9BP, OR5M3, ASB2, B3GALT1, CACNA1A, ENTPD5, ACOT11, ZNF668, RYR1, LYPD8, OR10A6, NAALADL1, PPIAL4D, IGIP, OR1A2, EPHA7, OR2AK2, FRMD3, MEGF10, ST3GAL3, DRD5, MYZAP, OR7D4, TAS2R10, DYNLT4, PRIMA1, STAP2, KRTAP19-5, SLC9A2, WFDC12, POPDC1, OR2T4, OR13C9, PSAPL1, SELENBP1, VSIG8, CCDC197, IFNB1, PKLR, OR6C3, ARF6, OR9K2, BBS5, OR7C1, C2orf81, SULT1A2, APCS, HSBP1L1, KRTAP23-1, CLCN3, ZNF726, KNDC1, RNF133, OR5P2, UFSP1, SLC51B, ANKRD63, IFNA21, CYP2C18, GARIN5B, IL19, OR1M1, SRP19, TSPY3, OR5J2, SLC37A2, ZXDB, OR7A17, DMKN, GRIK5, HCAR1, ASPRV1, PTPRH, CNR1, CDRT15L2, DCAF4L1, QRFP, KRTAP8-1, DPPA5, LILRA4, MS4A12, PPP2R2D, SPMIP4, OR8I2, BORCS6, FANCF, TSC22D2, NAP1L5, GPT, BTNL8, LTK, MAGEL2, ZNF528, GPR63, AKR7A3, SIGLEC10, OR9I1, C6orf118, OR4F15, SIGLEC11, IFNW1, ENTREP1, CCDC185, SOWAHA, TBC1D21, LCE3D, HMGCS2, GABRA1, SLC27A5, GLDN, KRTAP20-4, ARGFX, OR10A5, RPRM, KRTAP4-3, LCT, GREM2, FSD2, SQOR, KRT86, KRTAP19-3, CYS1, EGFL8, PDK4, TAS2R41, CETN1, OR14I1, C1GALT1C1L, KRTAP11-1, OR2A5, ZNF790, PXMP2, TNNC2, SLC35G1, VIPR1, OR11H2, KLHL34, MAP10, PGCKA1, CYP11B1, BARX2, PADI2, FGFR2, GREB1L, MAGEA2, COX6B2, RGS8, AVPI1, TTC39A, CLDN8, SOX21, KRTAP1-3, SLC16A9, PIGW, FAM47E, COL21A1, DQX1, ABHD1, DSPP, AKR1C8, FOXE3, XKR4, SOSTDC1, LOC101059915, GALNT18, EBLN1, LIPC, RALGPS1, PPP2R3A, SULT1A1, AQP12B, OR51F1, HHATL, PURB, P2RX1, POU5F2, ITPRIP, CYP4F12, APOF, KRT20, CCDC121, OR13C4, KRTAP9-2, CLDN19, PCDHB9, USP17L13, OR5D13, OR2M3, EBF2, PNMA1, TMEM102, SYNPO2, KRTAP2-4, ACADVL, FAM47E-STBD1, HAPLN1, OR5M9, OR51L1, TLN2, NAT1, KRTAP24-1, SOWAHD, GPR87, PRRG3, KPLCE, SLAMF7, MPZ, SMIM14, ZNF677, MFRP, IRAK1BP1, KRTAP17-1, SLC35G6, TNFRSF11A, CHRNE, IFNA16, GOLGA6B, SIGLEC8, SOX11, FAM43B, CASZ1, OR14A16, CAPS2, SYT8, SHBG, CLEC3B, GJA10, OR6C74, OR4N2, LDB3, OR2A4, ROBO3, OR6A2, TTR, EIF2S3B, ZNF559, TMEM54, NACAD, OR51B2, IGSF9B, SOX3, RSPO2, NIPSNAP3B, KRTAP3-3, OR6K2, ACADS, FTCD, TMEM220, OR7G3, CLDN16, AOC1, CSAG3, PROB1, HPS6, RNASE10, NR1H4, OR51E2, ARHGEF26, ATP13A4, GPR141, RGS6, OR4D6, RETSAT, PITPNM3, KRTAP10-3, KRTAP5-11, TSPY4, KRTAP13-3, ZNF670, TMSB4Y, ERICH4, OR12D2, OR5AR1, HIGD1A, OR10H1, PRKACB, MAB21L2, SNX19, NFASC, OR2T34, SCN7A, HSD11B1L, MGLL, OR5A2, ADCYAP1R1, CTAGE8, GCG, OXER1, MBD3L1, LEAP2, RNF186, PDE4D, PLXNA2, NOG, RDH8, ADTRP, CAPN13, SLC52A1, ZNF610, ZNF479, SUPT20HL2, C15orf62, LCE3A, OR13G1, ATRNL1, OR5C1, INPP5J, NKAPL, H1-1, USP17L15, NKX2-3, ERVV-1, PEG10, KRTAP9-9, CD24, MARS2, SYNE3, OR52R1, ACTBL2, GNB3, TCEAL2, LCE1A, KLHL33, MSR1, HHIP, MT1H, RXRG, ZNF774, TMEM171, ANKRD24, STYK1, FER1L6, TMEM17, TCEA3, OR6F1, CRYBB3, LCE3E, FAM181B, GPR135, OR52I1, OR1Q1, RNF113B, SLC60A1, CDS1, TMEM35A, IFNA13, OR8D4, PRM3, GPHA2, LGALS9C, MOS, CLDN23, NIPAL1, OR4A5, MTARC1, DPP6, VTN, KCNN3, CENPVL1, CFAP184, DPM3, PBOV1, LOC107986800, GGT6, OR6T1, SERTAD4, TTC22, TEX13B, IFNA5, ANKRD65, PDE4C, SGK2, FZD7, HDDC3, GOLGA6A, CACNA2D2, SYTL4, OR4D10, CAPN11, ZNF619, CLDN34, KRTAP1-5, KRTAP9-4, FTMT, ZNF536, ZNF555, MUC16, CYSLTR2, OR6K6, FAM236B, OR4N4, ABCB11, ATOH1, DACH2, NEDD4L, KLHDC9, VILL, EID2B, LCTL, GOLGA6L22, NTN1, CCT8L2, PIRT, OR10G7, LRRC10, FUT3, TCP11, OR9A2, OR11G2, UTP15, RPL10L, LYZL4, KRTAP5-7, OR52N4, MYLK, HAND1, UBE2L5, POU5F1B, SLC22A7, IMPA1, UBE2NL, MT1B, DMRTC2, FOXD1, MYO1A, OR5M11, OR52D1, HOXD9, MATN4, GRIK3, SIAE, THSD4, STMN2, OR5D14, CTRB1, PAQR5, ITM2C, IL23A, GLB1L3, CDH12, ZNF718, ABO, SYT5, JAKMIP1, IFNE, EID3, ALPI, FUCA1, ZNF469, UGT1A8, PAQR8, RHBDL2, PPP1R3C, CDRT15, ANKRD9, FOXF1, RBM47, KRT24, AQP8, ATP6V0D2, ANK2, MAGIX, TMOD1, ALG14, ZNF747, ACSF2, CDKL1, AQP12A, ADAMDEC1, PLCE1, TINAG, OR52E4, CKMT1B, TAS2R50, SPACA4, HMGN3, MYH3, CCNE1, ELOA2, KRT9, SLC4A1, KRTAP4-11, RIOK3, OR10G4, GPR101, GOLGA6L24, ADCY2, ACTRT2, PCDHB1, AVIL, MALL, CFL2, PLP1, SDHB, C17orf107, PGM5, FRMD1, H3-7, CTAGE15, ZC3H11D, SUPT20HL1, RASSF1, OR51D1, NPIPA5, FMN2, OR10K1, FAM162A, JCHAIN, ITGA7, TMEM72, CLDN9, GMCL2, LOC107985567, MAMSTR, FRRS1L, SCNN1B, C1QTNF12, CHST5, TAS2R31, GFRA2, ACVRL1, OR5V1, TMEM174, NPIPB2, NPIPB9, GPAT3, CPEB3, FEM1A, CEACAM18, NUPR2, ZNF679, CELA3A, OR13D1, ZNF684, OR2S2, CDY1B, CLDN22, ERN2, PRR15, HPDL, C9orf152, ALKAL2, SOX10, ADAMTSL1, CACNA1D, RYR3, LIPH, SDHA, TAS2R60, SYNPO, SPATA31A6, RASL12, PLAC9, TMOD4, TMEM270, KRTAP21-2, ATP2B4, ACSM3, YJEFN3, KRTAP5-4, OR2A42, PTH, ACTL7A, OR4D9, FGFBP2, OR1D5, HPGD, CKMT1A, RFPL3, C22orf23, RAB40AL, HLF, WDR72, KRTAP10-1, ADAM30, BMP5, CDKN2B, OR8K3, ANKS1B, FAM47B, GAL3ST1, GOLGA8F, OR5B17, PACSIN1, SPDYC, OR10AD1, OR7G2, NACA2, MEI1, SLC4A4, KRTAP4-6, CPT2, OR5H2, SH2D1B, PLS1, OR10C1, RETREG1, ANGPTL8, KRTAP1-1, NNAT, IFNA6, SI, H3C10, MAS1L, OR2A25, HSPA2, KIF19, MKRN2OS, USP17L17, OR4F29, CHRM4, ADSS1, OR10J1, CLEC18B, CCIN, IL27, YBX2, CENPVL3, MYH6, ENTREP2, SHISA9, TRHDE, MT1E, TAC3, GPM6A, CAP2, APLP1, OR4F6, KRABD1, CKB, MOGAT2, NR1I2, WDR83, DSC2, OR52N1, HYLS1, ZXDA, DMD, OR56A1, TIGD1, MTM1, OR5A1, SLC25A21, PI15, IL1R2, OR2B6, TYW2, CYP1A1, CACNG5, CDKL4, CAMKV, GPR119, BLID, PTGS1, CECR2, DISC1, OR5AP2, C20orf141, CNTNAP3B, TUBB4A, C16orf82, MAFA, PLCD4, OR5L1, MEP1A, OR4K1, ATP12A, SST, STK33, SLC22A25, OR7E24, SLC8A3, UGT2B17, RGS11, PPP1R3G, RORC, ADGRL3, GCNT2, SYCE1, VAMP1, TAS2R5, TP53I13, NAP1L3, SOWAHB, OR2W1, SPINK6, LRRIQ1, FGF9, ZNF729, PAQR9, TCEANC2, OR2M7, MXI1, HES3, INSM1, C10orf90, SLC22A23, OR4S2, VSTM2A, TAS2R43, EDIL3, SLC22A5, C1orf115, USP17L1, CSDE1, NPFFR1, OR11H6, SAPCD1, OR2C1, ETFDH, OR5B12, LCE5A, ALOX15B, OR8B2, MAGEA9, CH25H, PDCD4, SLC25A24, DHRS9, OR10A4, USP51, DCAF12L1, TAS2R16, OR6S1, GOLGA6C, SYNDIG1L, UGT1A9, OR10H4, NUDT12, CDHR2, CCDC177, ARHGAP44, OR8J1, POU3F3, CLDN17, GOLGA8S, OR5H1, RBM12B, OR2T29, SOWAHC, POU3F1, ATOH7, H3C6, YAE1, NCAM1, FRAT2, CCL28, SRI, NPAS4, CDHR3, OR6Q1, OR14J1, FAM86B2, C1orf21, PLA2G10, OR10G8, TNK1, TAS2R40, ATP1A2, MYOC, SLFN12, OR51I2, GPR45, CMTM5, RBMXL2, TAS2R20, MEIG1, CLSTN2, HEXIM2, KRT33B, GOLGA6L25, ACKR1, SEMA4G, KRTAP19-1, SPTBN4, ANGPTL7, CNNM4, SERPINA6, VHLL, OR2Z1, KIT, SMPDL3A, RXFP4, MTMR11, DPT, BLCAP, CD160, OR1F1, GK3, OR5K1, KLLN, OR5W2, ANGPTL1, BNIP3, OR8B4, CLRN3, NR3C2, TMEM121B, PPIAL4F, LRRC71, CEACAM1, GPR62, DND1, OR4A16, WDR17, LCE1B, OR4K17, RGMA, USP17L3, OR6C1, FGF16, C2orf72, PPP1R36, OR6K3, LDHAL6B, OR6C76, SPATA31A7, SLC25A23, OR2M2, ANPEP, TSPY8, DCANP1, OR11H1, PSMB11, GIPR, PTGDR, TSPY10, HAND2, UBTFL1, OR56A4, OR5H14, CCDC157, TEDDM1, OR8G5, UNC5A, HAUS3, KRTAP13-2, INSC, SLITRK2, RIMKLA, JUN, OR7A10, ACOX1, USP17L4, OR52B6, GABBR1, SLC68A1, HHAT, PNLIPRP2, SGSM1, ADHFE1, OR52B2, FAM228A, MEIOC, CDHR5, FAM3D, CDY2A, H3-5, CCER1, RBPMS2, PIP5K1B, TIGD2, NTN3, H1-7, MMP28, PRPS1L1, OR52A1, RASD2, ZG16, PMP2, OR4F5, OR2AE1, SLC35G5, NR5A2, SMTN, OR10R2, SH2D6, ATP6V1F, OR4C12, ABCA5, FOXD4L1, PKNOX2, NXPE1, ZNF676, MYH1, OR2T27, PLCD3, OR2F2, MMD2, OR2T10, RNASE8, OR4K14, OR52E6, FMO4, GLUD2, TAAR8, TSSK1B, OR2T6, GFRA3, OR1N2, ADAMTSL3, OR8B3, PMEL, KIAA1671, LMOD1, USP17L8, TRAM1L1, OR5AN1, OR8G1, PROM2, OR2T33, OR10H2, ITLN1, C6orf52, ZMYND10, TREH, TBX6, KLF14, MCOLN2, OR4C3, HUS1B, IFNA2, BMP6, NEGR1, RIMS1, OR5K2, PCDH19, OR2Y1, OR4M1, GPR150, SLC22A31, VPS13D, ALOX15, KCTD21, KRTAP6-3, FAM86B1, PRMT6, FOXL2, OR52M1, ISM2, MARVELD3, GPR31, ATP2C2, OR2A12, ANO5, ALPP, EXD1, CAVIN2, BMP2, EIF4E3, KRT12, LOC105375107, PPIAL4E, TST, OR2G3, NIBAN1, MAS1, ISL1, PRKACG, PKD1L2, NKAIN3, PGK2, ZNF750, CLEC4M, TMT1A, FGF13, TAL2, IFNA1, PCDHB6, VAT1L, SIRT6, HSD3B2, GPR37, TRMT9B, LGALS2, GLTP, SLC4A9, ASPDH, OR8U1, RLN2, MRGPRX1, HOMEZ, TAS2R13, MYH11, OR5T2, RGL3, FRRS1, OR10J5, CEBPA, XDH, ATP8A1, CATSPER1, STBD1, OTOP3, THAP10, CDY2B, RBM24, MAPRE3, SPATA31C1, KBTBD7, HOXD4, CACNB2, GOLGA8N, OR2H2, KRTAP2-2, OR5B2, PURG, PPIAL4H, ANO7, KCNA10, SPAG8, KRTAP10-7, OPA3, HRC, OR10Z1, MT1HL1, KRTAP4-7, KCNJ3, SLITRK1, TGIF2LX, PPP1R2B, IL17B, NANOG, NEFM, CCDC17, DDX53, PPIAL4C, SLC41A2, PPIAL4A, RBFOX3, POTEC, PGBD4, ADAM11, SRY, SEMA6A, HTR1B, OR2A14, FOXN1, PCDHB4, PAPSS2, LGI4, ZNF623, OR5D16, OR2K2, BDH1, BEST2, MAPK8IP2, BPNT1, VN1R2, FOXO3B, GALNT17, MAGEE2, KIF2B, HFE, METTL24, TRIM36, CD177, SLCO5A1, TAAR6, CLDN7, OR2L8, CATSPER3, TP53INP2, OR10A3, TAS2R7, SSTR4, OR11A1, OR4F21, CAPNS2, CXorf49, CFAP96, NHSL1, C1orf210, RFX2, KRTAP19-7, IQSEC3, ABCA8, PPP1R14A, OR2B2, PECAM1, TNP2, NT5DC3, TMEM100, SCTR, GGTA1, KRTAP10-8, OR1D4, ANGPTL6, UBQLNL, ARAP3, IFNA10, PYROXD1, KRTAP13-4, OR52A5, FAM236A, ACTL7B, RAB6C, OR1S1, KIF13A, OR4K13, ZNF491, DHRS11, MPIG6B, IL3, HES5, TAAR1, SLC26A3, PCDHB8, CLDN25, OR2T35, OR2J2, FOXP2, OR8H3, OR6C2, RASGEF1C, CBLL2, OR52E2, OR2V2, OR10G3, SCN3B, SPACA7, PDE5A, PHF7, NHERF4, SGCE, ACSS2, UGT1A7, CTAGE6, MYO15B, OR4C46, KRTAP10-11, GGTLC1, NPIPB8, VN1R4, CLEC14A, LBHD1, B3GAT1, TSPY2, RNF227, OR2L2, CSNK2A3, CCDC54, LENEP, PCDHB7, FRAT1, USP6, PCDHB14, OR5B3, CITED2, OR4A47, OR2AG1, GPR15LG, ATP1B2, CNTFR, OR4C13, GOLGA8G, OR2AG2, OR5M10, RAB26, OR1B1, APPL2, OR4D5, SETD4, CATSPERD, FXYD3, SPINK2, KRTAP21-3, OR8D2, CNN1, ELAPOR1, RTL1, OR51A4, HPD, OVGP1, NPIPA3, CDY1, PHLPP2, SCGB2A1, OR52N2, OR2T3, SLC6A19, ODF4, ASPA, GJB7, TFCP2L1, OR8B8, CCL26, OR13C5, NPIPB6, SLC17A3, TMEM82, FOXD4L5, XKR6, RLN1, KCNJ11, PER3, OR4L1, OR6Y1, ITPKA, APOB, ZNF620
